Gene lists read by software from the paper's tables and supplementary files (Rummagene). Names were converted to human gene symbols, whatever the organism studied; row order is not kept.

Genes (49): AFF3 ANKRD55 ARHGAP31 BACH2 BLK BLTP1 C1QTNF6 CCL21 CCR1 CENPW CLEC16A CLN3 CTLA4 CTSH DNASE1L3 ELMO1 ERBB3 ETS1 GATA3 HORMAD2 IFIH1 IL10 IL12RB1 IL2RA INAVA INS-IGF2 IRF5 KCNH7 LPP MMEL1 NAB1 NFIA PADI4 PTPN22 PTPRK PUS10 RASGRP1 RAVER1 RGS1 RNLS SH2B3 SLC9A4 STAT4 TAGAP TNIP1 UBASH3A UBE2L3 ZMIZ1 ZPBP2
Column: 13073_2018_604_MOESM1_ESM.xlsx-Table_S2-Unnamed_24
Caption: genotyped using Immunochip (Illumina, Inc., CA), a custom array designed for dense genotyping of **1**  Table S1. Case/control datasets included in the study. Table S2. Loci reaching genome-wide level of significance in the subset-based meta-analysis and showing independent effect after linkage disequilibrium (LD)-clumping (r2 < 0.05 within 500 kB up- or downstream of the lead SNP). Table S4. Comparison of the results obtained with ASSET and CCMA for the 38 pleiotropic variants identified in our study. Table S5. Novel genome-wide associations for celiac disease, systemic sclerosis and type 1 diabetes (p value < 5 × 10–6 in the subset based meta-analysis and p value < 5 × 10–8 in each disease-specific meta-analysis). Table S7. Potential role of the lead polymorphisms (pleiotropic and single-disease associated variants), and their proxies (r2 ≥ 0.8) as expression quantitative trait loci (eQTLs) in whole blood, immune cell lines or tissues relevant for the diseases under study. Table S8. Specific cell types showing enrichment among regulatory DNA elements, Dnase 1 hypersensitivity sites and histone marks, and pleiotropic variants. (XLSX 77 kb)

Genes (34): AFF3 BACH2 BLK CENPW COBL CTSH DNASE1L3 ELMO1 ETS1 FASLG GATA3 IFIH1 IL10 IL12A IL12RB1 IL27 INAVA INS IRF5 LPP NAB1 NFIA PADI4 PRKCQ PTPN2 RGS1 RNLS STAT4 TAGAP TNFAIP3 TNIP1 TYK2 UBASH3A ZMIZ1
Column: 13073_2018_604_MOESM1_ESM.xlsx-Table_S2-Unnamed_27

Genes (39): AFF3 BACH2 BLK C1QTNF6 CENPW COBL CTRB1 CTSH DNASE1L3 ELMO1 ETS1 FASLG GATA3 IFIH1 IL10 IL12A IL12RB1 IL27 INAVA INS IRF5 LPP MMEL1 NAB1 NFIA PADI4 PRKCQ PTPN2 RGS1 RNLS SH2B3 STAT4 TAGAP TNFAIP3 TNIP1 TYK2 UBASH3A YDJC ZMIZ1
Column: 13073_2018_604_MOESM1_ESM.xlsx-Table_S2-Unnamed_28

Genes (59): AFF3 ANKRD55 ARHGAP31 BACH2 BLK C1QTNF6 CCL21 CCR2 CD28 CENPW CLEC16A COBL CTLA4 CTRB1 CTSH DDX6 DNASE1L3 ELMO1 ETS1 FASLG GATA3 HORMAD2 IFIH1 IKZF4 IL10 IL12A IL12RB1 IL18R1 IL21 IL27 IL2RA INAVA INS IRF5 ITGA4 LPP MMEL1 NAB1 NFIA ORMDL3 PADI4 POU2AF1 PRKCQ PTPN2 PTPN22 PUS10 RBPJ RGS1 RNLS SH2B3 STAT4 TAGAP THEMIS TNFAIP3 TNIP1 TYK2 UBASH3A YDJC ZMIZ1
Column: 13073_2018_604_MOESM1_ESM.xlsx-Table_S2-Unnamed_29

Genes (33): AFF3 BACH2 CCL21 CD28 COBL CTLA4 CTSH DDX6 DNASE1L3 ELMO1 FASLG GATA3 IKZF4 IL12A IL2RA IRF5 ITGA4 MMEL1 NAB1 ORMDL3 PADI4 PRKCQ PTPN2 PTPN22 RBPJ STAT4 TAGAP TNFAIP3 TNIP1 TYK2 UBASH3A YDJC ZMIZ1
Column: 13073_2018_604_MOESM1_ESM.xlsx-Table_S4-Unnamed_3

Genes (37): AFF3 BACH2 CCL21 CD28 COBL CTLA4 CTSH DDX6 DNASE1L3 ELMO1 FASLG FRMD4B GATA3 IKZF4 IL12A IL2RA IRF5 ITGA4 MMEL1 NAB1 NCF2 ORMDL3 PADI4 PRKCQ PTPN2 PTPN22 RBPJ STAT4 TAGAP TNFAIP3 TNFSF4 TNIP1 TYK2 UBASH3A UMOD YDJC ZMIZ1
Column: 13073_2018_604_MOESM1_ESM.xlsx-Table_S7-Unnamed_4

Genes (30): BACH2 CD28 CDK2 CNPY2 CTSH ELMO1 GSDMB IP6K2 IRF5 KCTD11 MMEL1 NAB1 OLFML3 ORMDL3 PADI4 PHTF1 PLCH2 PTPN22 RCC2 RDH16 RPS26 RSPH3 SUOX TAGAP TNFRSF14 TNIP1 UBASH3A UBE2E3 UBE2L3 ZC3H10
Column: 13073_2018_604_MOESM1_ESM.xlsx-Table_S7-Unnamed_8

Paper: PMC6302306
